Paper: PMC5585404 (part 1 of 2)
Source: Rummagene, which extracts columns of genes from supplementary tables. Genes are given as human symbols even where the study used another organism, and not in the table's order.

Column: 41598_2017_10903_MOESM3_ESM.xls-c-Fibroblasts_to_Endothelial_Cells
Caption: of fibroblasts to osteoblasts we found 1284 DEGs with p-value < 0.05 (Supplementary Dataset **S2a**)  Dataset 2
Genes (666): SDC1, MYRIP, CLMP, ESAM, SETBP1, ASS1, SERPINF1, CSF2, SNRK, RIGI, PIM3, RCAN1, CCN2, ADGRG6, SEMA3G, FAM124B, ZFHX4, TCN2, KRT18, TMEM200B, LY6K, CYB5R2, TNFSF18, ARNT2, CCN5, TGFBR3, GPR160, TCEA3, HMCN1, MAOA, VNN1, IGF2, DYSF, ISLR, SYNPO2L, BDKRB1, CD163L1, ALOX5AP, RESF1, SEL1L3, LOX, TRPC4, TSPAN15, GPC6, ARSI, QPRT, ADAMTS2, LITAF, VWF, DUSP10, PSG5, CYTL1, GIMAP8, KRTAP1-1, ROBO4, PALMD, RAB6B, TNFSF10, PLA2G4C, TUFT1, FZD2, IL6, DACT1, IL32, YPEL2, GIMAP6, MN1, PSAT1, CA12, TIMP3, STAB1, GATA3, CD24, LYL1, CUBN, RGS3, NPR3, SHANK3, EMX2, SOX17, OSR1, SRGN, NDN, PDE2A, PITX1, KDR, NEDD9, COL3A1, HS3ST3A1, PHGDH, CELF2, ADAMTS18, DOK5, ZNF439, IGFBP6, RELN, MCAM, IL11, HEPH, KCNS3, PIR, PENK, ARHGEF5, FMOD, BDNF, PTPRB, EBF2, MAB21L1, PODXL, MASP1, AK4, ENTPD1, CCL14, FIBIN, CCL20, CD69, CASP1, AFAP1L1, COL1A1, HSPB3, GAS1, OLFML3, ICAM2, LPAR1, PRKCH, HHIP, NRARP, PCOLCE2, KRT19, SNAI2, TMEM51, PCOLCE, TSPAN7, CXCL12, NRCAM, RAPGEF4, CPNE7, ADAMTS5, CNTN3, SSX2IP, DMKN, F11R, ADGRL4, FOXF1, NDNF, MEST, TWIST1, SOX18, SLC16A6, SAA1, PCDH12, ARHGDIB, CPEB1, F2RL1, ITGA6, ZNF239, SLC46A3, CXCL11, SLC16A2, B4GALT4, TSPAN13, GIMAP5, LIPG, HPGD, SIX2, CALCRL, INHBB, LYN, SPNS2, PDGFRB, ALPK2, CLDN1, TM4SF19, COL11A1, SELENBP1, ROR1, MFAP4, GREM2, PRR5L, SERPINE2, GEM, ELN, DSP, DAAM2, PLXNA2, DOCK4, SH3TC1, ANKRD55, CCDC152, CDKN1C, NAP1L3, BMP6, OLFML2B, MRAS, DOCK6, FLRT3, DCN, CXCL1, DUSP6, ID2, HCLS1, TIMP4, QPCT, FMN2, LAPTM5, APBA2, FLT4, EPB41L3, IL1A, TMEM140, TTC29, JAM2, SIX1, COMP, GMPR, PTGIS, SAMD11, CTSS, NFKBIE, SORBS2, GMFG, WNT5A, CLEC1A, PDGFC, TMEM100, LRRC32, SHISA3, CLGN, SYTL2, S1PR1, C1R, HAS2, PDGFB, HSPA2, COLEC10, TAL1, RAMP2, CPED1, CXCR4, ECE1, TNFSF4, SH2D3C, SNCA, TEK, ADORA2A, ITGA2, COL4A1, OAS1, LAMA2, HSPB6, MMP10, FGD5, HSPB2, SCARF1, ST3GAL6, DIPK1A, PMM1, SEMA3C, IFIH1, ANKRD1, GPR143, PTPRN2, PPARG, WNT2, RASGRP3, ANGPT2, MYCT1, MXRA5, SULT1B1, AOX1, LAMP3, LYVE1, BACE2, CSPG4, SIPA1L2, C2CD4B, MTSS1, PGF, EPHX4, GIMAP2, MLPH, PLBD1, CFD, FAM107A, FZD7, CCDC8, PTGER2, ANKRD29, FBLN5, PLD1, HECW2, CARD16, RASIP1, SBSN, BMPER, CNN1, BEND6, EHD4, CPZ, BAG2, ARRDC4, ALPK3, NRGN, MAP9, MPZL2, VGLL3, CD14, RASSF2, TMEM119, FAM20A, DCHS1, TMEM163, TFPI, PDZRN3, COL8A2, SHTN1, CD34, EDNRA, TENM2, AKAP19, SGCD, VIT, DENND2D, CXCL14, APLN, FNDC1, SLIT3, CSRP2, MBOAT2, MATN2, NTN4, CLIC3, PRRX1, VDR, TNNT1, PRRX2, EGR1, SYNGR2, PLEKHA4, LOXL1, PITX2, TSPAN14, TIE1, TAFA5, BMPR1A, SOX7, CLEC3B, NLGN4X, CD248, SVEP1, FERMT3, FSTL5, COL16A1, ADGRD1, APCDD1, ZNF521, FAM110B, GIMAP4, LARP6, KCNAB1, APCDD1L, VLDLR, GDF3, KRTAP1-5, PTPN13, CHN1, PLAC9, DIPK2B, TMTC1, BST2, CD93, RAB7B, PTN, ESM1, CRLF1, PECAM1, ECSCR, ID4, FABP4, SUSD5, EPS8, TSPAN18, CLDN5, FHOD3, VSIG1, TLE2, PAPPA, SNTB1, TTC39C, UST, TIPE3, TLR4, FGF1, FOXF2, DACH1, HDDC2, IL3RA, EFS, ACVRL1, GIMAP1, FAM43A, INHBE, PTGFR, ERG, GLCE, DEPDC1, CKB, DNASE1L3, CYP1A1, TNC, LMO7, EXOC6, MFAP5, STMN2, POSTN, PCDHB10, PTPRE, GDF15, KCNK2, PRSS12, F2R, HPSE, IL4R, ACSS3, ZNF792, DEPDC7, PELI1, RAC2, COL1A2, NEURL1B, RGCC, AMPH, RARRES2, MRGPRF, SCUBE2, PREX1, FKBP1A, HSD17B2, CCBE1, TMEM132A, LRRC2, SHE, ADCY4, GIMAP7, IFI6, SELE, OAS2, ADGRL2, LAMA1, PRR16, FAM174B, PCDHB14, CCDC80, GNA14, SH2D4A, ACOX2, STK26, DUSP4, KLHL6, NHS, CRYAB, SOX4, GALNT5, TRHDE, CMTM8, FBLN1, PARP8, ADAMTS1, PIK3CG, PLEKHG1, LMO2, JAG2, CD40, SYNM, CHRDL1, HOXC8, COL10A1, IFI27, RTN1, THY1, PNMA8A, CDC42EP3, MYZAP, TNFRSF21, ABCG1, FLI1, TPD52L1, ARRB1, TUBB2B, FGF7, NFIL3, TLR2, CPXM2, GAL, LUM, MLIP, NOTCH4, OSR2, NFE2L3, CFAP300, GPC4, CDH5, VCAN, FOXD1, KLF4, SCN9A, MGAT4A, PTGER4, FZD4, WNT5B, INPP5D, ADAMTS9, SELENOP, DNER, STAC, DOK7, ADGRF5, SCUBE3, EGFL7, GPR68, NEFM, LRRN4CL, SULF1, C1orf54, MNS1, ATL1, IRS1, FST, NCF2, C1S, DOCK9, TEAD3, ZBTB16, CAVIN2, IL17RD, SAMD9L, PIK3C2B, SHROOM2, XYLT1, GRAMD2B, EBF1, LMCD1, MFNG, GPR4, TM4SF1, AGTR1, TBX2, C12orf75, DIPK1B, ENPP2, MEDAG, TWIST2, RAB23, CXCL2, KRABD1, HSPB7, STAMBPL1, CDH11, EDN1, HS3ST3B1, ZDHHC14, ST6GALNAC3, C1QTNF2, PRSS3, MKX, CCL2, FOXO1, S100A4, OLFML1, PEAR1, CASP12, TCIM, MGST2, COL18A1, THRB, EN1, TMEM154, IL13RA2, CPA4, TGFBR2, FLT1, EPHB6, RHBDF2, SERPINB9, GALNT1, CXCL8, IL27RA, GABBR2, HHEX, LIN7A, FAT1, INO80C, RAPGEF5, RHOJ, ITGA7, ICAM1, PDE4B, PKIA, SFRP1, IGFBP3, SMAD1, TDRD10, LRRC17, TACSTD2, COL4A2, CLU, CPE, NCKAP5, MXRA8, NR5A2, MMRN1, PCDH18, EFNA1, PLPP3, CXCL10, VASH1, ELAPOR2, SERPING1, MMP1, AKR1C1, TNFAIP6, THBS2, PAMR1, MMP3, VASN, CRISPLD2, CEBPD, GRAP, STXBP6, KCTD12, TEAD1, HOPX, SOX9, PTGES, MX1, SEC14L1, SLIT2, CMKLR2, DOK6, LOXL3, IL1B, FBLN2, AVPI1, EFEMP1, BCR, NEDD4L, KCNMA1, CRABP2, PREX2, RSPO3, JUP, ARHGAP18, TNFRSF10C, RUNX1T1, THSD7A, PRXL2A, HLA-E, CYRIA, EMCN, TM6SF1, GALNT6, TM4SF18, LRRC8B, GRIA3, FRMD4B, ABLIM1

Column: 41598_2017_10903_MOESM3_ESM.xls-d-Fibroblasts_to_Monocytic_phagocyte
Caption: of fibroblasts to osteoblasts we found 1284 DEGs with p-value < 0.05 (Supplementary Dataset **S2a**)  Dataset 2
Genes (1310): CDC42EP3, NUAK1, NUSAP1, FST, HELZ2, PELI2, MRPS7, PTGDS, FUCA1, FHL2, CPA4, OAS3, IFNGR1, TCN1, WDR91, SRM, RHOG, RRAS2, TFPI2, CBR3, SLC39A8, RNASEH2A, TGFB3, H2AX, CHAF1B, CALR, USP49, TLR5, MICOS13, GSTM4, SCARB1, KCTD15, FKBP3, MKX, CDCA7, ADAP2, KLC1, ADAP1, IL24, MXD1, S100A8, ITGAL, TRPV4, ZSWIM6, AURKB, NADK, HBD, UBASH3B, PPIA, HMGN2, IL4I1, UBE2C, TMEM185A, AMDHD2, MYO1D, TUBB4B, HLA-A, STRAP, RIGI, BEST1, HTR2B, MRPL48, CASP1, NAB1, WBP2, MAD2L1, SPP1, CFAP251, TYRO3, CCBE1, IFI30, DEK, PRCP, CPD, NCOA4, TUBA1C, SAT1, PENK, CCNB2, SLC4A11, PARP9, KLHDC2, ICAM2, AMY1C, ENG, FCGRT, ALDH1L2, ORM1, TWIST1, SLC22A23, TACC3, EGR1, TUBA1A, PTX3, NDRG2, ZFAND5, UHRF1, RGS19, GPX3, SLBP, GLRX, EPAS1, ALDH1A3, ATAD3B, XAF1, PPP1R12A, IGFBP2, CENPF, MANBA, TFDP1, HPS5, FILIP1L, HMOX1, PLEKHF1, ARHGAP9, FSTL1, RAB3IL1, HMMR, TRIM25, WASL, STK4, KCNJ2, PDE4B, RAB3B, A2M, GOLT1B, TBCB, BHLHE40, GASK1B, CXCL8, LOXL1, TRIP13, GCN1, RBBP7, ADH1A, CCN4, C1RL, MXRA8, ABCA13, LRP11, IDH1, FOXM1, SLC16A6, TKT, GFUS, MYLIP, SLC11A2, HSPA5, S100P, RPL7A, EVI2B, HCLS1, TXNDC9, KIF20B, SLC6A4, MCM4, CYP51A1, LARP4B, PON3, UCK2, SRFBP1, CCN2, POLE2, SCIN, OSTC, RNF144B, JUNB, ELAPOR1, STK36, OGFRL1, TAGLN, HNMT, NUPR1, TNFRSF11B, STAMBPL1, GSDME, PRPS1, SAMHD1, MT2A, RFC2, WAS, CNPY2, POMGNT1, SLC7A5, COX20, HCK, ZNF641, HAPLN1, LIPG, SAMD9L, SYNC, CDH2, H1-0, CCL2, TCP1, H2AC20, TM7SF2, YPEL2, SEMA4D, VTI1B, MRPL19, MT1A, RAP2A, GPR84, NUDT14, NNMT, YIPF3, CEBPB, RASD1, SERPINE1, LYL1, PEBP1, ALDH1B1, CAVIN3, MND1, CRH, PGM3, HOXB7, COQ8A, ARMH3, ZNF581, IL7R, ATP5PB, HACD4, RPL23A, FEN1, MCTS1, NTF3, PERP, GNL3L, HARS2, SIRPA, LGALS9, H2AC6, SKA1, ZNF223, TUBB6, PI3, SLC7A8, NT5E, ARG1, CYBA, SCARB2, OAS1, PLAGL2, DYNLRB1, CST3, HNRNPA1, PLK1, PXDN, JPT1, TNF, FN3KRP, KIF13B, GALNT5, ARHGEF6, LITAF, ZNF428, FAM216A, RAI14, FLNB, CLIC4, JPH4, KLK1, SPTSSA, ALPK2, NAGA, SBSN, BCL2L1, CREG1, MRPL38, RGS18, IFI35, DUSP23, HNRNPL, ANP32A, PTPRM, FSTL3, PLK4, REC8, MAN2B1, TMEM267, ECI1, STAT6, GNE, NAA10, CNTNAP1, PLP2, HLA-F, LHFPL2, TUBB2A, NDUFB10, EIF3A, MCM3, SPRY4, RPL29, ACTA2, LIF, STXBP6, EFNB3, CENPL, LRP1, GABBR2, ALOX5AP, RHOC, SGO1, SERPINH1, PRRG1, HSPB8, IFITM1, PLXNC1, ADIRF, SRSF1, ZNF277, H2BC5, GPNMB, PMVK, COPZ2, ISG20, H4C14, KNSTRN, STAM, RHOA, DRAM2, SV2A, MPC2, CCND2, CD163, EXOG, BOP1, PAG1, ZNF385A, NRBF2, MKRN1, SERPING1, TPP1, FAM43A, CYP4V2, BAZ2B, TRA2B, UNC93B1, MALL, TMEM123, CCNB1, DUT, VAMP8, TK1, NDUFA10, ACVRL1, PRND, MYO5C, RPL37A, ZNF395, CSNK1G2, LOXL4, ITGB2, FDPS, CTSL, TROAP, TRIM22, KIF2C, VWCE, SH3BP1, PTPRE, CENPA, ANGPT1, NDST1, ATP6V1F, ZNF366, HK3, CDA, SLC25A37, TACSTD2, PRL, KIF20A, CXCL16, E2F2, SLC15A3, PSG9, CDCA5, SEC61B, TRIOBP, C1QC, LTF, ATP6V1A, KRTAP2-4, FOSB, CLEC1A, TNFSF13B, APBB3, LPAR2, SLC22A4, RASGRP3, ANGPTL2, DIAPH3, RABEPK, SMC4, GNB4, HNRNPLL, CTHRC1, NCR3LG1, IFI6, DMKN, NPC2, MYD88, C5, SLCO2B1, PRNP, AKNA, CYP2U1, CD36, DYNC2I2, GPR82, NEK2, KRT16, RNASEL, CRYL1, SCPEP1, NAAA, MRGPRF, DPYSL3, PAGR1, CCNA2, MCOLN1, KRTAP2-1, FBL, FRMD6, TUBB, TIMP3, GADD45B, CD83, S100A16, PTPN12, CRELD2, FYB1, H2BC12L, CDC25C, OLR1, RGL1, RXRA, FOXQ1, PGM2L1, KCTD12, MRPL24, RSAD2, NPL, MYO1B, STXBP2, CKS1B, DDIT4L, FTH1, SH3PXD2B, TP53INP1, LIPA, APOE, FRG1, SLC1A3, BARD1, SH3RF1, ATP6V0A1, GCNT3, DNAJC9, TMEM47, PSMD2, ADI1, PLEK, IQCK, ZC3H15, GPAA1, TM6SF1, SLIT2, CAMP, IGFBP4, POLQ, ACAA2, ZNF281, CRIP1, B4GALT5, SLC49A4, RFTN2, METTL25, ATP8B4, S100A3, CHI3L2, PGAM1, ARHGAP24, HIKESHI, H2AC18, GPBAR1, DTL, CARS1, MRPL41, SPC24, SLC22A15, ALPP, DLGAP5, PDGFRA, SRXN1, HERC6, BPNT2, TNFAIP2, SBDS, HSD11B1, ATOH8, DUSP1, BIRC5, PELI1, KCNK13, GPC1, HSPA6, MILR1, TNFAIP6, SVEP1, GLA, GPR137B, MELK, CCL20, MAP1B, LY6E, MED25, SLC37A2, IL1A, TTK, RPL7, C1S, ARHGDIB, SLC35A1, GPKOW, MYDGF, CTXN1, CD14, RAX2, RGS17, HEBP2, HLA-B, SRRM2, BUB1, ACP5, PSG6, GTF2H3, TRIM38, PRG2, PROS1, ZNF219, KIF11, SDC4, GINS4, PPP1R18, AURKA, EZH2, GAA, CTSB, CD72, CSF1R, SOD3, PARP12, POR, MANF, GSTM3, SKAP2, TYMS, TMBIM4, TUBA1B, LMNB2, TMEM106C, CAVIN1, G3BP1, SOD2, RGS4, FNDC1, SLC27A3, NES, RESF1, GCAT, LAP3, H2BC12, CBLB, MICAL2, RANBP1, SLC18B1, OLFML2B, FAM110B, OIP5, AP3B2, CD68, ALG13, PARM1, H4C8, NINJ1, SLIT3, RTTN, HSPB3, GMNN, HP, UGDH, SLU7, LAPTM5, SNX2, LDHB, KCNF1, PIGM, KDELR3, ST3GAL5, NHP2, GDF15, NEU1, SCG5, SDF2L1, CAV1, TM4SF4, RFLNB, MCM6, RAD51AP1, CDK2AP2, GREM2, RGMB, EIF5A, RNMT, TNFSF10, KCNH3, SESN3, C5AR1, MED12, PIP4P1, CD163L1, XPR1, GDI2, COQ3, PSMC3, FRAT2, TNFSF4, PRC1, PRSS23, ISG15, SLC38A2, NEK7, CORO1B, PSMC3IP, GNS, MMP12, RETREG2, AHI1, MRPL15, KRT7, STX11, IL1RN, AQP9, MTDH, IFI44, RCN3, HDDC2, SLC31A1, CLEC3B, FBLN2, CKAP2, CDH10, ITPKA, CLMP, KRT19, XDH, CDC45, TRANK1, CARHSP1, TNFSF9, TBC1D3B, LYN, APOD, KLHL24, PHF21A, PLA2G4C, BAALC, CENPW, LRP4, MTM1, SACS, RENBP, ACTC1, TXNL1, OXCT1, PDLIM7, MIF, RAB29, CAB39, SCARA3, S100A9, PAPPA, PRRT2, PLIN2, RAD54L, CDC20, PTTG1, CFL1, CTSK, BST1, COL1A1, PARPBP, MAK16, HDGFL3, SOX15, AP1S1, ADAMTS1, GHDC, ADRB2, LRRC59, FN1, FCMR, BRI3, HNRNPA3, TOMM40, PELI3, AXL, TEDC1, DNAJB9, KIF4A, GGA2, TUBB2B, FBN1, DHX58, PFKFB3, RRP36, COL8A1, TSLIG3A, PPIB, RNASET2, RNF19B, SLA, PSMD8, DUSP6, PPFIBP2, ATF5, CLEC11A, RNF217, NOTCH3, CCNF, CD151, OASL, NANS, RUVBL2, HNRNPAB, CHMP1B, ADHFE1, RGS2, DDAH1, CA11, IFI44L, MMP3, BST2, SLC7A7, ASF1B, LGALS3, UAP1L1, DIP2B, SLC45A4, HECTD1, CDKN2B, SERPINB2, NOG, MX1, NDC80, GINS2, DNASE2, TNC, DLL1, MICAL1, JAM3, HRK, HFE, CD55, DLG4, LY96, TYSND1, FBXO32, ASNS, PIMREG, ABCG4, TDO2, RNF103, POC1A, AGO2, FADS1, FMOD, CRIP2, SSR3, F10, MVB12B, ITGB1BP1, IL13RA1, ZNF264, CYP27A1, FKBP15, SERPINB7, TARS1, MED1, PLAC9, EGR2, TAGLN2, CSRP2, ANKRD22, PHF19, PARP14, PLCL2, CTSH, ALPK1, PYHIN1, P3H4, SHC1, COL16A1, CCDC80, SSPN, SP110, PLEKHM2, PHF23, KRTAP9-9, NUDT1, SLAMF8, C8orf34, TNFAIP3, MTSS1, CXCL2, GK, ENTPD1, CCND3, FES, APOC1, ISOC2, RPL21, MSRB3, NCK1, ATP6V1B2, MXRA5, ZNF486, GLMP, RSPO3, PLSCR1, TYROBP, CLIP2, RRAGD, CDT1, STAT3, PLAAT3, DYSF, KIF15, CGNL1, RNF44, MX2, KDELR2, CLDN11, ZFYVE26, H2BC21, TNFRSF21, TIMM8B, SMOX, RAB31, IFNAR1, FGF5, ORC6, CNPY3, CLCN7, ADCY4, SLPI, SNTB1, IMPA2, NUCKS1, PRIM1, HLA-DRA, PLAT, RBMS2, PLAAT4, CHST7, CD40, GUSB, PDE7B, HPSE, PLEKHG4, SHC4, JAM2, RAB34, CENPN, NCOA7, CLN3, WNT5A, KIFC1, KIF23, FEM1B, ST3GAL6, KYNU, NOP58, LOXL3, OXTR, ITGB7, CPQ, CALU, SHTN1, SEMA3C, CDCA8, HAS2, RND3, TAF9, CPAP, ITGA9, METTL25B, PBK, SEMA7A, SPACA3, LTA4H, TM4SF1, TGFB2, VNN2, SAR1A, MYL9, ITPR1, LRATD2, STC1, SERPINB1, FPR1, ENDOG, GPR162, TMEM268, CLDN1, HERC4, ARHGDIA, MAFB, CENPE, SNX30, KCTD4, TCN2, SNF8, DAPK3, ULBP1, RTRAF, LMNB1, HSPB6, SUSD6, ORM2, SINHCAF, RBM3, CRTAC1, CCT3, DLD, PLAU, CYP2S1, ATAD3A, TMEM26, MTHFR, MARF1, HS3ST2, SUV39H1, FOS, RAN, WDR18, CERS6, LST1, CCL3L3, PLEKHO2, LMAN1, CRIM1, ABCC3, CTPS1, TPM1, RAD21, KPNA2, TESK1, CFD, MCM2, GDE1, RCBTB2, PGF, ID2, LRRC25, MBP, CKB, IL13RA2, CYSTM1, IRAK2, STAT4, CDKN3, PLD1, SNRPD1, ATG16L2, CLTC, HSD17B14, STAT5A, IFNGR2, FGL2, OXR1, SKA3, MMP11, YIF1B, ETS1, TCEA3, TPD52L1, EHD2, MFAP5, YIF1A, KRT34, ARMC1, WARS1, ACAD8, NEXN, DPH3, CENPK, NPC1, EDNRA, KLF9, CPM, RRM2, GRN, CASP5, MRPL16, SLC2A5, MAP3K6, NCF1, ADORA2B, SEMA4A, MYO1F, LMNA, IRS2, CALCOCO1, IGFBP5, HLA-DMB, IFIH1, RPS24, CSTB, MCM5, PCOLCE2, PAQR4, PSMC5, HNRNPA2B1, DKK1, HADHB, ASIP, THYN1, TSPAN6, TIPE3, LAMP2, SLC22A5, RIN2, RPS7, HESX1, GNPDA1, PCLAF, APBB1IP, TGFB1I1, DKK2, EXOSC8, RNF13, MNDA, ALDH1A1, LPAR6, HEXB, PRKCQ, AKIRIN2, CXCL5, NMB, IKZF1, IL6, TLE4, IFIT1, TPGS2, SLC7A1, DAP, GMIP, CORO1A, POGLUT3, KLHDC8B, BAMBI, TNFRSF10A, HLA-DMA, STIL, AVEN, CCL8, STAT1, VSIR, MIX23, CXCL1, SAMD9, NCKAP5L, OAS2, TRIB1, HMGB2, FOLR3, IFI27, PTPRO, RPL23, MAN1C1, CYGB, IDUA, DTNA, SRSF11, PPIAL4A, C1QB, DSN1, VPS18, METTL9, RGCC, MMP8, ZNF467, LMO2, WDR54, PHLDA1, BMP6, CDK6, MCM10, HSPB1, ZNF536, FGD2, M6PR, GCHFR, SLC31A2, BTG2, CKS2, RHOBTB3, STXBP5, MSC, SEC24D, TOP2A, LHFPL6, ADA, VGLL4, ACP3, ELOVL6, PDLIM1, MNAT1, TMED2, UAP1, POLR2J3, DCSTAMP, ECT2, SUCLG2, HROB, NAA50, L3HYPDH, CABLES1, IGF2R, IER3IP1, PNPLA7, STAT2, SEC24A, ARF4, ZFAND3, CENPM, DNASE1L3, H4C3, TNFRSF14, OSGIN2, RELB, TNFRSF12A, MCM7, CCT6A, EPB41L3, RPS28, PAF1, IL1B, ZNF438, CEP55, COBLL1, AVPI1, HSPE1, EPHX1, U2AF1, GPR183, MRPL28, DCANP1, NSMAF, INPPL1, KRTAP1-5, LYZ, F3, HSPA1B, IRF7, NET1, PSMD14, CRABP2, P2RX4, PGA5, GCA, WSB2, GGH, SSTR1, DCP2, DUSP14, SPOCK1, GRIN3B, PSG5, FIG4, RAB7B, TNFRSF1A, YPEL4, DENND11, PDIA6, KRTAP1-1, EFEMP2, GTSE1, SELENOP, PTGS2, CAPN2, IGFBP3, TPX2, TBC1D14, SACK1D, SDCBP, SLC16A3, PITPNM1, BIRC7, GBGT1, KIF14, CBX1, CDCA2, MSTO1, BTG1, SPA17, NOP56, FLNC, ZHX2, HOXD1, PTPN22, GPSM3, LAMTOR3, AIF1, TAP1, ADAMTSL4, HERC5, NAMPT, TUBB3, ABCA1, IFIT2, GJB2, SAPCD2, MYOZ3, DECR1, IFIT3, DGLUCY, MGAT1, RARRES2, UST, QPCT, CD74, CALD1, DBN1, TRIM21, IFI27L2, CFB, CDKN1A, TMEM121B, GPR4, PLCG2, CTSD, SUSD1, UBE2T, ANLN, MAP3K7CL, MT1E, POP4, CLEC14A, RFC4, NLRP8, CCPG1, ASPM, CNN1, DDX27, CCT7, NDST2, SLC9A9, HSPBAP1, FZD6, SH2D4A, SYTL3, RBM7, SNX27, C1orf54, CLEC4A, TMEM91, MMD, CTSS, IRF2BP2, PHB2, ZNF415, HIF1A, RHBDD2, JAK2, SCG2, ALYREF, NEURL3, FANCI, SH3GL1, UCHL1, RHOB, SPATA18, SPOCD1, CASP12, CYP1B1, TMEM263, ARHGEF3, POGK, ZKSCAN4, FH, EPSTI1, SYAP1, SH2B3, CDCA3, SGK1, NOXA1, NRROS, RPN2, UGCG, RARRES1, MAMDC2, ITGA11, FPR3, DOCK2

Column: 41598_2017_10903_MOESM3_ESM.xls-e-Fibroblasts_to_induced_cardiomyocte
Caption: of fibroblasts to osteoblasts we found 1284 DEGs with p-value < 0.05 (Supplementary Dataset **S2a**)  Dataset 2
Genes (386): PAIP2B, USP13, NPPA, DNAJA4, GMPR, ABLIM1, ASNS, MCF2, CFH, OXCT1, SLC7A11, PDE8B, TMTC1, SCN8A, REEP1, MYL2, ITGB1BP2, ACE2, PTGFR, TBC1D2B, APCDD1L, MAMDC2, TOX, EFHD1, GREM2, CRYAB, TNS2, ATF7IP2, GBP2, MNDA, DAAM1, RNF150, LURAP1L, EGLN3, HSPB8, PDLIM3, BICC1, MT1F, FBLN1, NQO1, FHOD3, SOCS2, DPT, PGM5, CASP1, IGFBP6, TPD52L1, NEBL, MFAP2, SLC31A2, ANGPTL1, ACTN2, FAP, CYP2J2, LRRC2, TNNI3, MYOZ2, MYO10, TRERF1, SYNPO2, EFEMP1, ACTA1, AKR1C3, P3H2, HMOX1, TSPAN12, TBX5, HSPA2, HMGA2, PSMB9, BGN, TNIK, ANPEP, CPEB4, RTL3, SLC1A1, RSPO3, COL1A1, SVEP1, BMP2, XIRP1, AOC3, TSPAN2, KCNE4, POPDC2, ASPN, CAP2, HSD3B1, ANKRD6, MCAM, LIPG, S100A3, MYL4, LRIG3, PLAU, CA14, GADD45G, MYH6, SYTL2, CAMK4, TRHDE, LYN, TNNT1, TFPI, COL14A1, ANKRD34B, GPR155, VSNL1, ABCA1, POSTN, JAM2, SMYD1, ZNF501, CASQ2, NPPB, PSAT1, PDK3, P2RX5, CHN2, MAGI1, CORO2B, LRRC1, SHC3, RBM24, CLSTN2, TTC7A, SERPING1, RALGPS2, MYOCD, CCDC3, RNF115, MYH11, CDC14B, OGN, A2M, HSPB7, PLXNC1, CCDC81, MLIP, INA, CD24, ACTA2, GNG2, HABP4, DES, NRXN3, SYTL5, SOD3, AQP11, BTN3A2, CMYA5, GPRC5B, TSPAN8, PGA3, EMP1, SYNPO2L, SYNM, IL18R1, CNIH3, PLN, FGF5, ACTC1, EPB41L4A, SPINT2, KLHL3, VEPH1, FBN1, TANC1, COL1A2, KIAA0040, HVCN1, PCDH18, WWC1, RCAN2, CXADR, DSEL, SLITRK4, ARMH4, ST6GALNAC5, SLC44A1, EFNB2, RHOJ, CRYM, PCDH9, GCH1, CSRP2, DPYD, GATM, ITPR3, DPP4, THBS2, LDB3, CKM, PTP4A3, CHL1, EPHA4, FRAS1, RGS10, CCNYL1, CHD7, SPARCL1, GPNMB, TM7SF2, LPAR1, TNFAIP8, PSG2, MMP2, INHBE, C7, SLC5A12, TNNC1, ADH1B, EDNRA, PAMR1, RASGRF2, PLEKHF1, TIPE3, RPE65, HACD2, CYSLTR1, IRS1, ADGRA2, ADAM19, BEX1, TSPAN13, FRMD3, CH25H, TC2N, TMOD1, CYBRD1, ITGA7, ANK2, STOX2, ITGA6, TNNT2, IL18, SAMD9L, RASGRP3, PCOLCE, MYOM1, PHGDH, AKR1C2, DCBLD1, GRK3, CCDC190, CPA1, MKX, CKB, TNFAIP6, SLC6A9, PTGES, ANKRD1, FILIP1, ADCY5, RRAGD, DDIT4, CTSV, LRRN1, DSC2, ITPR1, DCN, RPL22L1, HSD17B6, HMGA1, LIX1, LDB2, PTPN13, NPY, STK38L, VCAM1, LMOD1, RGS5, CYFIP2, SH3BGRL2, TCF21, PPP1R12B, UCP2, MYLK, NRN1, APOD, MFAP4, ERMP1, TLR3, MEF2C, NID2, GARIN1B, CLCN5, CPNE5, RECK, TRDN, PWWP3B, TAS2R1, USP28, RRAD, SLC7A5, TNMD, DPYSL2, ZNF521, GRIA1, PPARG, SH3BP5, MYL7, ADH1C, CCDC146, PDGFRB, SLC8A1, TIMP4, PLAAT3, AEBP1, OSBP2, F11R, IFITM1, ASB2, POPDC1, COL6A3, PTX3, WNK3, MGAT4A, IGFBP4, HLA-G, RASSF3, CCDC69, MLF1, SLCO2A1, RASGRP1, SBSPON, PAM, AIM2, SPINT1, ITGA9, EMP2, MTUS1, EFHC1, CDC25B, ITM2A, BEX2, NRP1, FABP3, SLC25A4, HLA-F, COLQ, KCNMB1, SMPX, FIBIN, HRC, WFDC1, DNER, MBNL3, CNN1, ACTG2, RYR2, CSRP3, CD36, NAALADL2, EZR, RNASE1, TAP1, UNC45B, IFI30, CMKLR1, TMEM176A, CLU, VTN, RUBCN, VDR, SORBS1, TGFB3, EPB41L3, AQP1, ME1, LOXL1, MYO5B, MMP3, ZFHX4, TMEFF2, FZD3, ABCA6, PDGFRA, COL11A1, CD248, CDH8, TRIB3, BAMBI, IGSF3, ENPEP, LRRC17
